Paper: PMC9916813
Source: Rummagene, which extracts columns of genes from supplementary tables. Genes are given as human symbols even where the study used another organism, and not in the table's order.

Column: ijms-24-02612.nxml--Unnamed_0
Genes (9): TIGIT NCR3LG1 CD47 TNF CD8B CD40LG CD8A CD69 MCL1
